Paper: PMC4192605
Gene lists read by software from the paper's tables and supplementary files (Rummagene). Names were converted to human gene symbols, whatever the organism studied; row order is not kept.

Column: ppat.1004419.s002.xls-InUn-supTab1-Unnamed_5
Caption: live infected versus uninfected macrophages and live infected versus heat killed treated macrophages, respectively (**Table S1**)  CpG sites with increased or decreased methylation in live infected versus uninfected human macrophages.(XLS)  Click here for additional data file
Genes (455): PRR35 SLC35D2 FYCO1 KYNU TMEM131 ART3 PRKCZ PI16 VARS1 SLCO3A1 ESRP2 INPP5A DAXX DNAH8 FAM167A EHF PFKFB3 TBL1XR1 SKI NT5DC3 MGMT CNKSR3 CDC42BPB ADAMTS12 CCDC116 CD59 TRAF7 DLL1 TMEM131L HAL ROBO4 ANKRD10 HOXC10 LMTK2 LGR4 ATP2B4 OTX2 FMNL2 MAP2K2 HOXA9 CDC42EP3 ATP11A MAGEE1 ITGB5 LDHD TOLLIP ACSL5 SLAMF8 TNXB CBFA2T3 AXIN1 BMP6 NTN1 MYOF SDF4 PGM3 CLCN1 ZNF362 LDLRAD4 SLC5A10 MYO7B RYR1 HNRNPUL1 DYNC1I2 CCL24 TEKT3 POR TENM4 FSCN1 PDGFRB DNHD1 LRBA ADAM8 CLIP2 STAT3 IBSP TCF25 CLDN10 GRID1 ZNF827 CTBP1 KRT7 SLC29A1 APOC1 MAD1L1 TMEM9B AEBP2 IGFBP7 HHAT MOB3B PCDHGB4 MTMR7 PIK3AP1 MAPT HRC PLAAT4 LRTM2 GGA1 RUNX2 RFTN1 CATSPER4 PLEKHG3 ALOX15B CTSZ SLC75A1 LGALS7B IDH3A DTX1 SOX3 PTHLH LVRN BCL6 ACAP3 DNAJB6 PBDC1 TCF19 NDEL1 ITCH AGK BICDL2 TRIM26 RHOG PTPRU CELF2 HUNK ZFYVE28 ATXN1 RBM4 TGFBR3 WSB2 DENND2A SMCO4 NKPD1 MFSD6L NDUFS6 LNX1 EZR MTG1 FHOD3 NHERF2 CACNA1G GPR68 CIAO3 GFPT2 GZMB PBX3 BTBD9 ANKRD11 TTC7A LRRC14B GAS7 CMSS1 MAP3K5 SLC1A2 COX10 DOK7 DNAH10 PPP2R2D NEK8 ROR2 NLGN4X PLA2G12B WASF2 SULT2B1 IDNK TBATA GNB1L TESC LINGO1 EIPR1 TP73 PRKCQ AP5Z1 EFNB1 PKIB ADPRHL1 AP2A2 MIDEAS TUT7 IRAK2 RUNX3 SYNPO RIN1 SERPINB9 ITPRIP OLFML2B USH2A HS3ST3B1 OPCML PIEZO1 EMC10 TTC32 ABCA3 PCLAF ESPNL ENTPD6 CSGALNACT1 IL6R LPAR5 ABLIM2 TNF ADNP EPB41L4A PACRG CAPN3 ATP6V0E1 RBFOX3 WFDC5 ARHGAP10 WFDC1 CD81 MCTP1 OCRL TMEM53 OBSCN EHD1 PTPRN2 LAMP3 ATP2A1 ZC3H3 CLASRP GPR101 HEBP1 NFE2L3 TCF3 NADSYN1 NLRP12 LARP7 ACSF3 L1CAM AKT2 CASZ1 COL4A2 LRRC2 FAM13A SH3PXD2A CCDC33 ELL WNT5A CHLSN ABR THSD4 AMPD3 MCF2L JADE2 GMIP NADK VWF PHYHIPL FHL3 ADI1 CTDSPL2 MID1 KLC1 CREB3L2 PPM1H TPST1 SNRK FAM133A CCDC137 SLC25A29 DIS3L2 PRAG1 POLD1 CDC16 CLBA1 PAIP2 TTF2 NCOR2 ITPR2 CHERP POC1A CERS6 TDRD10 FEZF1 PALM2AKAP2 ARHGAP22 CUX1 AKR1C2 RASSF5 OIT3 AGAP1 ITGB2 CYRIA AAR2 RGS12 OSBPL5 OXER1 PDXDC1 ZKSCAN1 DAGLB AQP1 SAFB IL10 STEAP3 MEGF11 PRKAG2 IL32 CHRNA9 SRGAP1 GPR88 GSE1 EEF1A2 CLCN7 CNR2 NUP210L ERICH1 MSH4 SHISA7 NCR1 ZNF2 TELO2 GPD2 TCIRG1 RASA3 ACTN1 IRS1 SLC2A9 MYLK ARID3A TOP1MT XPNPEP2 ZNF561 PDE6B H1-1 CAMK4 ZFHX3 EXOC7 RHBDF2 TAF7L VPS13C CCRL2 PRR19 GRAMD4 NRF1 TTC7B TFDP1 COL23A1 XPO4 RGMA BICC1 PTPRF SBF2 CA6 RPTOR ALX4 GTF3C1 ZFR2 ZDHHC8 PC CRAMP1 DLGAP4 ABHD2 OLFM3 LRRC24 SH3PXD2B MYRF ARHGEF10 AMH LRRN3 RAB11FIP3 PEX14 PDE4D GRAMD1A PRR5L CPA5 NFE2L1 SLC25A37 SFSWAP SYNJ2 BCL6B HCST CD58 CTBP2 ABTB1 DNALI1 RALGAPB ARID1B MARCO GGT1 CDC42EP1 COL7A1 CALHM3 LARS2 DVL2 ITIH1 SIPA1 HEG1 FAM53C HNRNPU CCDC93 TCHP ANKRD50 SPIN2B C2CD2L MROH1 SRM ERC2 RAB8B GRIK2 CKAP5 SDCCAG8 HDAC4 PPFIA4 RNASE7 ATXN7L1 NKX6-2 CAPZB SAFB2 CDCP1 STOX2 CBX5 ZBTB20 PDLIM4 CCL20 CPNE2 RRAGD CDX1 GCNA HECW1 FXYD2 MIB2 IL16 RAB5C PCNT ARHGEF7 STK24 DIRAS1 BAHCC1 FMNL3 PMFBP1 PRKAR1B KLHL33 SYTL3 TRRAP SDK1 ST8SIA2 ORMDL3 SMAD9 ZCCHC24 RASAL1 FAM107B DIP2C AMPD1 ATP6V1H CIT PRKAR2A ELAVL3 CXCR5 ANK1 KIF25 ESYT2 PREX1 FOXK1 WARS1

Column: ppat.1004419.pdf-1-gene_name
Genes (19): EEF1A2 DNAH10 AKR1C2 LGR4 CD81 ADPRHL1 LDLRAD4 AGAP1 PHYHIPL CNR2 PC INPP5A CRAMP1 CDC42EP3 BICDL2 PACRG LARS2 HDAC4 TEKT3

Column: ppat.1004419.pdf-1-gene_name_1
Genes (18): ADPRHL1 AKR1C2 PHYHIPL TEKT3 CRAMP1 PACRG PRR5L CDC42EP3 INPP5A PC EEF1A2 CNR2 ADAM8 BICDL2 AGAP1 HDAC4 PIK3AP1 DNAH10

Column: ppat.1004419.pdf-2-gene_name
Genes (12): GPR68 NADSYN1 TMEM131 TESC CYRIA JADE2 ROR2 PMFBP1 IRAK2 FAM107B RUNX2 ANKRD50

Column: ppat.1004419.pdf-2-gene_name_1
Genes (13): TMEM131L GPR68 ANKRD50 TESC CCDC93 FAM107B PMFBP1 LARS2 RUNX2 JADE2 RNASE7 IRAK2 TMEM131

Column: ppat.1004419.s003.xls-InHK-supTab2-Unnamed_5
Caption: versus uninfected macrophages and live infected versus heat killed treated macrophages, respectively (Table S1, **Table S2**)  CpG sites with increased or decreased methylation in live infected versus heat killed treated human macrophages.(XLS)  Click here for additional data file
Genes (387): CLCN1 COL6A5 S100A13 FSCN1 LRTM2 DENND2A ARHGEF7 NT5DC3 SLC5A10 CTSZ NACC1 MAD1L1 ZNF362 ELAVL3 CMSS1 PDXDC1 ITGB1 NDUFS6 DVL2 ARID5B MAGEE1 LVRN SIL1 CASZ1 OBSCN AP2A2 AGAP1 SH3PXD2B DOK7 TMEM131 LGR4 CRACR2A RARA SERINC5 FMNL2 IL10 MEGF11 PIK3AP1 RRAGD NGEF MOB3B OLFM3 TP53BP2 CBFA2T3 OPCML BICDL2 KLHL33 RASSF5 C1S MAML2 FANCL HDAC9 PI4KB SYTL3 TTC7A AAR2 HNRNPU AXIN1 CELF2 MYOF CHLSN THSD4 CTDSPL2 MGMT GPR68 SFSWAP SLC75A1 LY9 ZNF474 CTBP2 CHRNA9 GFPT2 RPTOR CDIP1 ARHGAP22 CCDC85C BCL6B TENM4 XIRP2 CACNA1G SBF2 LDLRAD4 MROH1 ILRUN ZNF561 CCL24 PRKCQ CA6 ZFR2 GPR101 PMFBP1 DIS3L2 TCIRG1 PPM1H FOXK1 NHERF2 MINDY3 SHC1 KIF7 LSMEM1 AQP1 XPO4 CIT IRS1 DNAJB6 PALM2AKAP2 CCL20 MCF2L CCDC93 ZNF2 NEK8 SFMBT2 CAPZB ARNT2 RINL RAB11FIP3 KYNU ZNF329 MTFP1 ERBB3 MARCO HOXC10 VSIG10 PCNT TMEM94 PC MACROH2A2 ALX4 ZFYVE28 ROBO4 PI16 PAIP2 RGS12 ACSL5 RPN1 OCRL ADPRHL1 SMAD9 PDE4D LRRC2 SLC35D2 KIF25 CD82 LRBA HUNK ROR2 PRDM10 AMPD3 PRKCZ CLBA1 USP1 RHBDF2 CCDC116 AVPI1 RYR1 CAMTA2 GRID1 PPFIA4 FAM133A NKPD1 VARS1 BCL6 ANKRD10 C2CD2L SYN3 EEF1A2 ADNP LGALS7B GZMB EXTL3 VDR ZFHX3 CD59 HNRNPUL1 HECW2 PRR5L MIDEAS TBATA PLEKHG3 C1orf21 CLCN7 SOX3 NLRP12 MMRN2 USP36 OTX2 CALHM3 TAF7L PREX1 RFTN1 SERPINB9 ERICH1 ASAP2 JADE2 RBM4 CDC42EP3 IDNK PRR35 ATP6V1H KIT EXOC7 WFDC1 TELO2 CTNNA2 ST14 CRAMP1 NFE2L1 NCOR2 POR RNASE7 PGM3 XPNPEP2 TCF19 RUNX2 DOP1B MFSD6L CDC42BPB GRB10 BAHCC1 TBC1D4 HDAC4 TMEM131L DLGAP4 NUP210L FAM107B ARID3A PACRG PHYHIPL SLC2A9 PRKAG2 AMH IGFBP7 NSMF TBL1XR1 ATP6V0E1 MAP3K14 HCST PLAAT4 NRCAM PAX8 STOX2 OIT3 DNAH8 MSH4 SLCO3A1 ATP10D CADPS PKIB CYRIA ITPR2 ARID1B ANKRD50 POLD1 CAMK2B BCL11A WNT5A NADSYN1 DNALI1 DIP2C CAPN3 PFKFB3 TP53 ELL GDF7 CUX1 AJAP1 ORAI1 PRR19 ARB2A ARHGEF10 LHFPL2 KRT7 NCK2 EHD1 DNAH10 POC1A ZDHHC8 TP73 UBAC1 GNB1L TEKT3 ACAP3 IMMP2L DNHD1 STK24 ABTB1 PIEZO1 S100A3 MYO7B F13A1 WARS1 TMEM53 ABCC1 TTC7B SLC25A37 JAG2 ESYT2 INPP5A UBE2D3 SDCCAG8 WSB2 NADK FEZF1 SLC16A14 PDLIM4 ESPNL CTBP1 PCDHGB4 LARS2 SRM LARP7 SIGLEC15 MTMR7 FHOD3 CBARP RARB CKAP5 TTF2 FBH1 MID1 HEBP1 CLDN10 STEAP3 ITIH1 RASA3 RUNX3 RIN1 VWF INPP5D PRAG1 PRKG1 CAMK2A ZKSCAN1 ITGB2 KRTAP12-3 HAL PPP2R2D ATXN7L1 FMNL3 GRAMD4 ENTPD6 PLEKHG7 RAB5C PLXNA2 PTPRF CNKSR3 FAM53C KCNMA1 ANKRD11 CRTC2 PYGL SIK3 RALGAPB IRAK2 SMCO4 CPA5 SHISA7 CPNE2 ATP2A1 NCR1 COL23A1 TRAF7 TESC SRGAP1 ART3 TRRAP ITGB5 TNXB P2RX7 ADAM8 AGK AKR1C2 SNRK CNR2 NRF1 PHRF1 DUSP5 SUFU TSNARE1 CD81 ACTN1 RAB6A AP5Z1 DLL1 CCRL2 SCN9A STAT3

Column: ppat.1004419.s004.xls-InUn-supTab1-Unnamed_4
Caption: versus heat killed treated macrophage and live promastigote infected versus uninfected macrophage data sets (**Table S3**)  CpG sites comprising the high confidence set.(XLS)  Click here for additional data file
Genes (285): CELF2 CCL20 C2CD2L BCL6B CTBP2 IRAK2 ROBO4 CALHM3 MCF2L NHERF2 CTBP1 NEK8 ZNF2 VARS1 MID1 LRBA LRTM2 ARHGEF10 EEF1A2 XPO4 COL23A1 ATP6V1H CCL24 GRID1 ATP6V0E1 PIEZO1 PRKAG2 CASZ1 ERICH1 NUP210L TTC7A TESC CLDN10 MIDEAS TMEM53 PPFIA4 HOXC10 PLAAT4 ADAM8 SLCO3A1 DIS3L2 PKIB ESYT2 MFSD6L NADSYN1 DLGAP4 ITGB5 SHISA7 HDAC4 CLCN7 RHBDF2 NFE2L1 SFSWAP GPR101 PACRG PRR19 PREX1 DLL1 IDNK AMPD3 NKPD1 RPTOR ZFHX3 WARS1 FAM53C TBATA CNKSR3 CHLSN SMAD9 AKR1C2 KIF25 SNRK MARCO CCDC116 TMEM131 IRS1 POC1A ITGB2 LGR4 TAF7L KRT7 SRGAP1 MOB3B AMH ENTPD6 POLD1 CA6 LRRC2 MYOF TCF19 CD59 TELO2 RYR1 KYNU TBL1XR1 RGS12 CBFA2T3 ESPNL STOX2 DNAJB6 TEKT3 PPP2R2D ZDHHC8 LVRN ZFR2 CD81 STK24 ADPRHL1 ANKRD11 CCRL2 PRAG1 RNASE7 HNRNPU SOX3 TCIRG1 SYTL3 CTSZ STAT3 PRR5L CHRNA9 PPM1H OLFM3 FOXK1 NLRP12 CACNA1G PRR35 POR RUNX2 INPP5A ARHGAP22 PAIP2 ACSL5 THSD4 ART3 PDLIM4 HNRNPUL1 NT5DC3 GZMB OTX2 RRAGD OIT3 DENND2A MAGEE1 SMCO4 FAM133A TMEM131L TRAF7 OCRL ALX4 MSH4 RUNX3 ARHGEF7 OBSCN PCNT CDC42BPB CTDSPL2 ARID1B PI16 SLC5A10 HEBP1 PLEKHG3 PRKCQ SLC75A1 BICDL2 SLC25A37 LARS2 XPNPEP2 FSCN1 GFPT2 PALM2AKAP2 RASA3 DNAH8 CLCN1 TTF2 DNAH10 PC ZKSCAN1 DVL2 FMNL3 ZFYVE28 PMFBP1 PGM3 TENM4 ANKRD10 BAHCC1 SBF2 RAB5C AP5Z1 CIT FHOD3 OPCML RAB11FIP3 ATXN7L1 STEAP3 WSB2 HCST RIN1 ZNF362 CPNE2 ABTB1 ITPR2 RALGAPB ATP2A1 ROR2 ITIH1 IL10 PDXDC1 TNXB PHYHIPL EXOC7 SRM MAD1L1 ACTN1 PRKCZ NRF1 NADK LARP7 MEGF11 ACAP3 FEZF1 GRAMD4 CAPN3 CLBA1 SLC2A9 AQP1 DNALI1 PDE4D TTC7B NCOR2 MTMR7 CDC42EP3 RFTN1 DOK7 WNT5A SDCCAG8 DNHD1 ARID3A CMSS1 CYRIA AXIN1 SERPINB9 KLHL33 RBM4 PCDHGB4 NCR1 HUNK WFDC1 PIK3AP1 SLC35D2 NDUFS6 AP2A2 ELAVL3 CUX1 AAR2 VWF ELL ANKRD50 AGK RASSF5 LDLRAD4 JADE2 HAL GNB1L AGAP1 SH3PXD2B LGALS7B TRRAP CRAMP1 CPA5 FAM107B EHD1 CKAP5 CNR2 CCDC93 GPR68 BCL6 IGFBP7 MYO7B ZNF561 DIP2C FMNL2 ADNP MROH1 PTPRF CAPZB

Column: ppat.1004419.s005.xlsx-Sheet1-Unnamed_2
Caption: pathway, as well as genes involved in natural killer cell mediated cytotoxicity and others (**Table S4**)  Pathway analysis of genes belonging to the high confidence set.(XLSX)  Click here for additional data file
Genes (54): CTBP1 ATP2A1 GRID1 SRM OCRL NADSYN1 ATP6V1H INPP5A CD59 CA6 MAD1L1 SRGAP1 ACSL5 TNXB CCL24 PDE4D RAB11FIP3 CACNA1G RYR1 EHD1 AGAP1 ITGB2 CD81 HCST IRAK2 TCIRG1 AXIN1 MID1 GZMB MTMR7 TAF7L NDUFS6 SMAD9 RPTOR CTBP2 ITPR2 IRS1 NRF1 STEAP3 EXOC7 DVL2 WNT5A DLL1 TBL1XR1 CNKSR3 PRKAG2 AMPD3 AGK CCL20 CTSZ ATP6V0E1 ACAP3 DNALI1 CLDN10
